Gene lists read by software from the paper's tables and supplementary files (Rummagene). Names were converted to human gene symbols, whatever the organism studied; row order is not kept.

Genes (8): C12orf57 C2 C3 C4A C5 C6 C7 C9
Column: MYC-63-911-s001.docx-2-Cluster_1; MYC-63-911-s001.docx-7-Cluster_FLZ_Crosstabulation_1
Caption: FLZ MIC = 32 µg/mL was observed for two isolates (Table 1 and Table **S1**)  Supplementary Material  Click here for additional data file

Genes (5): C2 C3 C4A C5 C6
Column: MYC-63-911-s001.docx-4-Outcome_Cluster_Crosstabulation_1
Caption: FLZ MIC = 32 µg/mL was observed for two isolates (Table 1 and Table **S1**)  Supplementary Material  Click here for additional data file

Paper: PMC7497236
